Paper: PMC6869209
Gene lists read by software from the paper's tables and supplementary files (Rummagene). Names were converted to human gene symbols, whatever the organism studied; row order is not kept.

Column: 12953_2019_153_MOESM8_ESM.xlsx-MRM_retention_time-Gene_name; 12953_2019_153_MOESM8_ESM.xlsx-MRM_transitions-Unnamed_1
Caption: fold changes, normalized intensities and p-values of 30 proteins are given in Additional file **8**  Additional file 8. Details of the dynamic MRM results
Genes (9): ITGB4, DCN, TNNC1, VTN, HSPB1, ITGB1, CASP3, MMP14, TNNT2
